Paper: PMC10294651
Source: Rummagene, which extracts columns of genes from supplementary tables. Genes are given as human symbols even where the study used another organism, and not in the table's order.

Column: mbio.03408-22.pdf-1-Primer
Genes (5): STAT2 STAT6 STAT3 STAT4 STAT1
